Source: Rummagene, which extracts columns of genes from supplementary tables. Genes are given as human symbols even where the study used another organism, and not in the table's order.

Genes (8): ATF4, ATF5, AZIN1, IFRD1, MIEF1, PPP1R15B, PTP4A1, UCP2
Column: 41467_2021_27337_MOESM3_ESM.xlsx-Figure_4e-Figure_4e; 41467_2021_27337_MOESM3_ESM.xlsx-Supplementary_Fig_5g-Supplementary_Fig_5g

Paper: PMC8651795
